Source: Rummagene, which extracts columns of genes from supplementary tables. Genes are given as human symbols even where the study used another organism, and not in the table's order.

Genes (8): B3GAT1 CTLA4 CD47 CD274 CD4 FOXP3 CD8A CD68
Column: DataSheet1.pdf-0-Antibody_marker

Paper: PMC13547501
